Source: Rummagene, which extracts columns of genes from supplementary tables. Genes are given as human symbols even where the study used another organism, and not in the table's order.

Genes (5): CASP8 CDH1 FGFR2 NRP1 PAK1
Column: main.nxml--Non-Metastasis_stage
Caption: (isolated or co-occurred) w.r.t. the primary genes across these two conditions. Fig. 4 and **Table 9**  Degree of each secondary genes on network made from 10 primary and 6 secondary genesGene namesTRAF4LAMA4FASPDGFRABIRC3EPHB3

Genes (6): BIRC3 EPHB3 FAS LAMA4 PDGFRA TRAF4
Column: main.nxml--Unnamed_2; main.nxml--Non-metastasis

Paper: PMC6353772
